Source: Rummagene, which extracts columns of genes from supplementary tables. Genes are given as human symbols even where the study used another organism, and not in the table's order.

Genes (1565): A1BG A2M A2ML1 A4GALT A4GNT ABLIM3 ABO ACAA1 ACADM ACADSB ACADVL ACAN ACAP2 ACAT2 ACE ACOT13 ACP1 ACP5 ACP6 ACVRL1 ACY1 ACYP2 ADA2 ADAM22 ADAM23 ADAMTS13 ADAMTS15 ADAMTS5 ADAMTSL1 ADAMTSL2 ADGRE2 ADGRF5 ADGRG1 ADH1A ADH1B ADH1C ADH5 ADH6 ADH7 ADI1 ADIPOQ ADM2 ADPRS ADSS1 AFM AGER AGRN AGRP AGT AHSG AIF1 AIF1L AK1 AKR1A1 AKR1B1 AKR1C3 AKR1C4 AKR7A2 AKR7A3 ALAD ALB ALCAM ALDH1A1 ALDH2 ALDH3A1 ALDH3B1 ALDOB ALDOC ALKBH3 ALOX15B ALPG AMBP AMIGO2 AMY1A AMY2A AMY2B ANG ANGPT1 ANGPT2 ANGPTL1 ANGPTL3 ANGPTL4 ANKRD27 ANTXR2 ANXA1 ANXA11 ANXA2 ANXA4 ANXA5 ANXA7 AOC1 AOC2 AP1G2 AP2A2 APCS APLP2 APMAP APOA1 APOA4 APOA5 APOB APOBEC3G APOC1 APOC3 APOE APOF APOH APOL1 APOL3 APOM APP ARB2A ARF4 ARFIP1 ARG1 ARHGAP25 ARHGAP45 ARHGEF25 ARL3 ARL4D ARRB1 ARSA ARSB ARSK ART3 ART4 ASAH2 ASF1A ASGR1 ASIP ASL ASPH ASPN ASRGL1 ATF6B ATP1B2 ATRN ATXN3 AZGP1 B3GALT6 B3GLCT B3GNT2 B3GNT8 B4GALT1 B4GALT2 B4GALT6 B4GALT7 BCAM BCAN BCAT2 BCHE BDH2 BDNF BID BIN1 BLVRA BLVRB BMP10 BMP7 BMPER BOC BPHL BPI BPIFA2 BPIFB1 BPNT1 BPNT2 BRSK2 BST1 BTC BTD BTN3A3 BTNL8 BTNL9 C1QC C1QL1 C1QTNF3 C1QTNF5 C1QTNF9 C1R C1RL C1S C1orf198 C1orf56 C2 C3 C4BPA C5 C6 C7 C8G C9 CA1 CA10 CA11 CA13 CA3 CA6 CA8 CACNA2D3 CADM1 CADM3 CALCB CAMP CAPG CAPN2 CASP3 CASS4 CAT CBL CBLN1 CBLN4 CBR1 CBR3 CCDC126 CCDC134 CCDC80 CCL11 CCL14 CCL15 CCL16 CCL17 CCL18 CCL21 CCL22 CCL23 CCL25 CCL28 CCL3 CCL3L1 CCL4L1 CCL5 CCL7 CCL8 CCM2 CCN4 CCN5 CCNH CCS CCT5 CD109 CD14 CD177 CD200 CD200R1 CD209 CD244 CD248 CD274 CD300A CD300C CD33 CD36 CD4 CD46 CD48 CD55 CD58 CD59 CD5L CD68 CD7 CD72 CD86 CD8A CDCP1 CDH17 CDH5 CDHR5 CDKN1B CDNF CDON CEACAM8 CEL CELA2A CETN3 CFB CFD CFH CFHR1 CFHR2 CFHR3 CFHR4 CFHR5 CFI CFL2 CHAD CHGA CHGB CHI3L1 CHI3L2 CHIT1 CHKB CHL1 CHRD CHRDL2 CHST11 CHST12 CHST15 CHST4 CHST9 CILP2 CINP CKMT1A CLEC11A CLEC12A CLEC1B CLEC4C CLIC5 CLINT1 CLMP CLN5 CLPS CLSTN1 CLSTN2 CMBL CMPK1 CNDP1 CNN1 CNP CNPY3 CNRIP1 CNTFR CNTN1 CNTN2 CNTN4 CNTN5 CNTNAP2 COCH COL10A1 COL11A2 COL15A1 COL18A1 COL1A1 COL2A1 COL3A1 COL6A1 COL6A2 COL6A3 COL9A1 COLEC11 COLEC12 COLGALT1 COMP CP CPA4 CPB1 CPB2 CPLX1 CPM CPN2 CPNE1 CPOX CPQ CPXM1 CPZ CR1 CR2 CRABP2 CRADD CRAT CREB3L4 CREG1 CRELD1 CRHBP CRIPTO CRISP2 CRISPLD2 CRLF1 CRNN CROT CRP CRTAC1 CRTAM CRYBB1 CRYGD CRYZ CSF1R CSF2RB CSGALNACT2 CSRP1 CST1 CST2 CST3 CST4 CST5 CST6 CST7 CTRB1 CTRB2 CTSB CTSD CTSF CTSH CTSO CTSS CTSV CTSZ CX3CL1 CXCL1 CXCL10 CXCL11 CXCL12 CXCL16 CXCL5 CXCL6 CXCL8 CYB5A CYB5D2 CYB5R2 CYRIB CYTL1 DAPK2 DARS1 DARS2 DBI DBNL DCLK1 DCTD DCTPP1 DCXR DDOST DDT DDX19A DDX19B DECR1 DECR2 DEFA5 DEFB1 DEFB104A DHX58 DKK1 DKK3 DKKL1 DLD DLK1 DLK2 DLL1 DLL4 DNAJB1 DNAJB11 DNAJB12 DNAJB14 DNAJB4 DNAJB6 DNAJB9 DNAJC10 DNAJC17 DNER DNPH1 DPEP1 DPEP2 DPP7 DPT DPY30 DSC2 DSCAM DSG2 DTD1 DTD2 DTX3L DTYMK DUSP28 DUT DVL2 DYNLL2 EBI3 ECH1 ECHS1 ECI1 ECI2 ECM1 EDAR EDIL3 EFEMP1 EFNA3 EFNA4 EFNA5 EFNB2 EGF EGFLAM EGFR EGLN1 EIF1AD ELANE ELMO1 EMILIN3 ENG ENGASE ENO1 ENO2 ENO3 ENPEP ENPP2 ENPP5 ENPP6 ENPP7 ENTPD1 ENTPD5 ENTPD6 EPB41 EPHA1 EPHA10 EPHA2 EPHA4 EPHA5 EPHB1 EPHB2 EPHB4 EPO ERAP1 ERAP2 ERBB3 ERO1B ESAM ESD ESM1 ESS2 ETFA EVA1C EVL F10 F11 F13B F2 F5 F7 FABP1 FABP4 FAH FAIM FAM151A FAM171A1 FAM171B FAM177A1 FAM20A FAM20B FAM234B FAM3B FAM3D FAP FAS FASN FBLN1 FBLN5 FBP1 FBP2 FCER2 FCGR2A FCGR2B FCGR3A FCGR3B FCMR FCN1 FCN2 FCN3 FCRL1 FCRL3 FCRL4 FCRL6 FCRLB FER FETUB FGF23 FGFBP1 FGFBP3 FGFR1 FGFR3 FGG FGL1 FGR FH FHIT FIS1 FJX1 FKBP1B FKBP2 FKBP4 FKBP7 FLII FLRT2 FLRT3 FLT4 FMOD FN1 FOLR2 FOLR3 FOXO3 FRZB FSTL1 FSTL4 FTCD FUT3 FUT5 FUT8 GAA GABARAPL2 GALNT13 GALNT16 GALP GAPDHS GAS1 GAS6 GATM GC GCA GCKR GCLM GDF15 GFER GFRA1 GFRA2 GFRAL GGH GGPS1 GHR GHRL GKN2 GLB1 GLCE GLIPR2 GLO1 GLRX GLRX2 GLRX3 GLTPD2 GM2A GMFG GMPR GMPR2 GNLY GNMT GNPDA1 GNPTG GOLM1 GOLM2 GP1BA GP6 GPC1 GPC5 GPCPD1 GPD1 GPNMB GPX7 GRAMD1C GRAP2 GREM1 GREM2 GRHPR GRN GSN GSR GSS GSTA1 GSTM1 GSTM3 GSTM4 GSTO1 GSTP1 GSTT1 GSTT2B GSTZ1 GUK1 GXYLT1 GZMA GZMB GZMK GZMM H6PD HABP4 HADH HAGH HAMP HAPLN1 HAPLN4 HAVCR1 HAVCR2 HBQ1 HBZ HDGF HDGFL3 HDHD2 HDHD3 HEBP1 HEXB HEXIM1 HEXIM2 HGD HGFAC HHIP HIBCH HK2 HLA-DQA2 HMG20B HMOX1 HNRNPAB HOMER2 HP HPGDS HPSE HRG HS6ST1 HS6ST3 HSD17B14 HSP90B1 HSPA13 HSPA1A HSPA1B HSPA1L HSPB1 HSPG2 HTATIP2 HTN3 HTRA1 HYAL1 IBSP ICAM1 ICAM4 ICAM5 IDH1 IDI1 IDI2 IDUA IFI16 IFIT3 IFNAR1 IFNGR1 IFNLR1 IGDCC4 IGF1R IGF2R IGFALS IGFBP1 IGFBP2 IGFBP3 IGFBP4 IGFBP5 IGFBP7 IGFLR1 IGLL1 IGLON5 IGSF3 IGSF8 IL10RB IL11RA IL12B IL12RB1 IL15RA IL16 IL17B IL17RA IL17RD IL18BP IL18R1 IL18RAP IL1R1 IL1R2 IL1RAP IL1RN IL20RA IL22RA2 IL27RA IL2RA IL2RB IL33R IL36R IL5RA IL6R IL6ST INHBB INHBC INPP5B INSL5 INSR IRAG1 IRAK4 IRF3 ISG15 ISLR2 ISOC1 ITGA2 ITIH1 ITIH2 ITIH3 ITIH4 ITIH5 ITLN1 ITPA ITPKA IVD JAG1 JUND KCNAB2 KDR KIAA1549L KIRREL2 KL KLB KLC1 KLK10 KLK11 KLK12 KLK13 KLK14 KLK3 KLK7 KLK8 KLKB1 KLRB1 KNG1 KPNA6 KREMEN1 KRT1 KRT20 KRT5 KYAT3 KYNU LAG3 LAMC2 LANCL1 LAP3 LARGE1 LAYN LBP LCN1 LCN2 LCP1 LCT LDHA LDHB LDLRAP1 LEAP2 LECT2 LEFTY2 LEPR LGALS2 LGALS3 LGALS3BP LGALS4 LGALS9 LGALSL LGMN LGR4 LHB LIFR LILRA2 LILRA3 LILRA4 LILRA5 LILRA6 LILRB1 LILRB2 LILRB3 LILRB5 LINGO1 LIPN LMAN2 LMAN2L LOXL3 LPO LRIG1 LRIG3 LRP10 LRP11 LRP12 LRP4 LRP8 LRPAP1 LRRC15 LRRC4B LRRTM4 LSAMP LTBP4 LTF LUM LY75 LY9 LYPD3 LYPLAL1 LYVE1 LYZ LZIC MAD1L1 MAGI2 MAN1A2 MAN1C1 MAN2B2 MANBA MANEA MANF MANSC1 MANSC4 MAPK12 MAPK13 MAPK3 MAPK8 MAPK9 MAPKAPK2 MAPRE1 MAPRE2 MARK3 MASP1 MATN2 MATN3 MATN4 MAX MBL2 MCEE MCEMP1 MCF2L MDGA1 MDGA2 MDK MET METAP1 METTL24 MFAP2 MFAP4 MFGE8 MFNG MGAT1 MGAT2 MGAT4B MGP MIA MICA MICB MINPP1 MLN MMAB MMP1 MMP10 MMP12 MMP13 MMP19 MMP7 MMP8 MMP9 MOB1A MPG MPO MPPED2 MPST MRC1 MRC2 MRE11 MSMB MSMP MSR1 MST1 MTHFD1 MTHFD2 MTHFS MTHFSD MTRF1L MVD MX1 MXRA7 MXRA8 MYBPC1 MYG1 MYOC MYOM2 MYORG MYZAP NAAA NADK NAGK NAGLU NAGPA NANS NAPG NAXE NBL1 NCAM1 NCAM2 NCAN NCF1 NCR1 NCR3 NDE1 NDRG3 NDST1 NECTIN4 NEGR1 NEK7 NELL1 NEO1 NETO1 NFASC NHEJ1 NID1 NID2 NIT2 NLGN1 NLGN2 NMB NME2 NME4 NMRAL1 NMRK1 NMT2 NNMT NOG NOTCH1 NOTCH3 NOTUM NPDC1 NPL NPNT NPPA NPPB NPTX1 NPTX2 NPTXR NPW NQO1 NQO2 NRCAM NRP1 NRP2 NT5C NT5C2 NT5C3A NT5C3B NT5DC3 NT5E NT5M NTF3 NTM NTN1 NTN4 NTNG1 NTRK2 NTRK3 NUCB1 NUDCD3 NUDT1 NUDT12 NUDT2 NUDT5 OAF OBP2B OGN OLA1 OLFM1 OLFM2 OLFML3 OMG OSMR OVCA2 OXT P4HB PAICS PAM PARK7 PATE4 PCBD1 PCBD2 PCDH10 PCDH9 PCNP PCOLCE PCOLCE2 PCSK1 PCSK2 PCSK7 PCSK9 PCYOX1 PDCD1LG2 PDCD5 PDCD6 PDCD6IP PDE4A PDE5A PDGFD PDGFRA PDGFRB PDGFRL PDHX PDIA5 PDLIM1 PDLIM4 PDXK PEAR1 PEBP1 PECR PENK PF4 PF4V1 PFKM PGLS PGLYRP1 PGLYRP2 PGLYRP3 PGM1 PGM2 PGP PHPT1 PI3 PIANP PIGR PILRA PIP PKDCC PKLR PKP2 PLA2G12B PLA2G2A PLA2G7 PLA2R1 PLAAT2 PLAT PLAU PLAUR PLCG1 PLCG2 PLD3 PLEK PLEKHA1 PLEKHA7 PLG PLOD2 PLOD3 PLTP PLXNA1 PLXNA4 PLXNB2 PLXNC1 PLXND1 PMEL PMM2 PMVK PNKP PNLIP PNLIPRP1 PNLIPRP2 PNP POFUT1 POFUT3 POGLUT3 POLI POLM POMGNT2 POR POSTN PPA1 PPA2 PPCS PPIC PPID PPIE PPIH PPIL1 PPP1R14A PPP1R1A PPT1 PRCP PRDX1 PRDX6 PREP PRG2 PRKCA PRKCSH PROC PROK2 PROS1 PRSS2 PRSS22 PRSS27 PRSS3 PRSS57 PRSS8 PRTN3 PRXL2A PSAP PSAPL1 PSAT1 PSG3 PSG4 PSG5 PSG7 PSG9 PSMB1 PSMB4 PSMD9 PSME1 PSME2 PTEN PTGDS PTGES2 PTGFRN PTGR1 PTGR3 PTHLH PTK7 PTN PTP4A2 PTPN7 PTPN9 PTPRJ PTPRS PTPRU PXDN PYGL PZP QDPR QPCT QPCTL QSOX2 RAB1A RAB21 RAB22A RAB31 RAB6B RAD23B RALB RARRES1 RARRES2 RBP1 RBP4 RBP5 RBP7 RCAN1 RCN1 RECQL REG1A REG1B REG3A REG3G REG4 RELT REN RET RETN RFESD RFK RGMA RGMB RGS18 RHOC RIDA RIGI RIPK2 RMDN1 RNASE1 RNASE2 RNASE3 RNASE4 RNASE6 RNASET2 RNPEP ROBO1 ROR1 ROR2 RPE RPIA RPL12 RPS6KA1 RRM1 RSPO1 RSPO3 RSPO4 RTN4IP1 RTN4R RTP4 S100A12 S100A14 S100A16 S100A2 S100A4 S100A6 S100A7 SAA1 SAA2 SAA4 SAR1A SARS2 SAT2 SBDS SCARA5 SCARF1 SCARF2 SCG3 SCGB3A1 SCO2 SCT SCUBE1 SCUBE3 SDF2 SDF2L1 SDSL SECTM1 SELE SELENOW SELL SELP SELPLG SEMA3C SEMA3E SEMA3G SEMA4A SEMA4C SEMA4D SEMA5A SEMA6A SEMA6B SEMA7A SEPSECS SERPINA1 SERPINA10 SERPINA11 SERPINA12 SERPINA3 SERPINA4 SERPINA5 SERPINA9 SERPINB1 SERPINB13 SERPINB4 SERPINB5 SERPINB8 SERPINC1 SERPIND1 SERPINE1 SERPINE2 SERPINF1 SERPINF2 SERPING1 SERPINH1 SEZ6L SF3B4 SFRP1 SFRP4 SFTPB SFTPD SGK3 SH3BGRL2 SH3BGRL3 SH3BP2 SH3GLB2 SHANK3 SHBG SHH SHMT1 SIGLEC1 SIGLEC12 SIGLEC14 SIGLEC5 SIGLEC6 SIGLEC7 SIGLEC9 SIRPA SIRPB1 SIRPG SLAMF6 SLAMF7 SLITRK1 SLITRK3 SLITRK5 SLITRK6 SLPI SMAD1 SMAP1 SMOC1 SMOC2 SMPD1 SMPDL3A SNAP29 SNPH SNUPN SNX1 SNX8 SOD3 SORCS1 SORD SPARCL1 SPATA20 SPHK1 SPHK2 SPINK1 SPINK2 SPINK4 SPINK6 SPINK7 SPINT1 SPINT2 SPINT3 SPOCK2 SPOCK3 SPON1 SPON2 SPP1 SRA1 SRGN SRI SRL ST3GAL1 ST3GAL6 ST6GALNAC6 ST8SIA6 STAMBP STAMBPL1 STARD5 STAT3 STAT6 STIM1 STUB1 STX7 STX8 SULT1A3 SUMO3 SVEP1 SWAP70 SYK SYT11 TAC1 TACO1 TAFA5 TAGLN TAGLN2 TALDO1 TAPBP TAPBPL TAX1BP3 TBCB TBCE TCEA2 TCL1A TCN1 TCN2 TEC TEK TEPSIN TES TESC TF TFF1 TFF2 TFF3 TFPI TFPI2 TGFBI TGFBR3 TGM3 TGM4 THBS2 THBS3 THBS4 THG1L THPO THSD1 THYN1 TIE1 TIGIT TIMD4 TIMP2 TIMP3 TIMP4 TIRAP TLE5 TLL1 TLR1 TLR2 TLR3 TMEM106A TMEM132A TMEM132B TMEM132C TMEM132D TMEM190 TMEM9 TNC TNFAIP3 TNFAIP6 TNFAIP8 TNFRSF11B TNFRSF17 TNFRSF19 TNFRSF1A TNFRSF1B TNFRSF21 TNFSF12 TNFSF13B TNFSF14 TNFSF15 TNFSF8 TNR TNXB TP53I3 TPI1 TPM4 TPP1 TPSAB1 TPSB2 TPST1 TPST2 TREM1 TREM2 TREML1 TREML2 TRIL TRIM3 TRIP10 TSG101 TSSC4 TSTD1 TTL TWSG1 TXNDC15 TXNDC5 TXNL4B TYRO3 UAP1 UBASH3B UBE2F UBLCP1 UBXN2B UCMA UGDH UGT1A6 ULK3 UNC45A UNC5B UNC5C UNC5D UPP1 UROD UROS USP15 USP8 UST UXS1 VARS1 VASN VAV1 VEGFA VEGFC VIM VIT VNN2 VOPP1 VPS26A VSIR VTA1 VTI1B VTN VWA1 VWA2 VWC2 VWF WARS1 WFDC1 WFDC2 WFDC5 WFIKKN1 WFIKKN2 WIF1 WWOX XPNPEP1 XRCC4 XXYLT1 YWHAB ZG16B ZYX
Column: Table1.xlsx-Table_S2-Table_S2_Gene-AD_association_prioritization_by_genome-_or_proteome-wide_summary-based_Mendelian_randomization; Table1.xlsx-Table_S2-Unnamed_40

Genes (1777): A1BG AAMDC ABHD14B ABL1 ABO ACAA1 ACADM ACADSB ACAN ACE ACHE ACOT13 ACOX1 ACP1 ACP5 ACP6 ACRBP ACTA2 ACVRL1 ACY1 ACY3 ACYP1 ADA ADA2 ADAM12 ADAM15 ADAM22 ADAM23 ADAM8 ADAM9 ADAMTS1 ADAMTS13 ADAMTS15 ADAMTS16 ADAMTS4 ADAMTS8 ADAMTSL2 ADAMTSL4 ADAMTSL5 ADD1 ADGRB3 ADGRD1 ADGRE1 ADGRE2 ADGRE5 ADGRG1 ADH1B ADH4 ADIPOQ AFAP1 AFM AFP AGER AGR2 AGRN AGRP AGT AGXT AHCY AHNAK2 AHSG AHSP AIF1 AK1 AK2 AKR1B1 AKR7L AKT3 ALCAM ALDH1A1 ALDH3A1 ALDH5A1 ALPP AMBP AMIGO2 AMOTL2 AMPD3 AMY2A AMY2B ANG ANGPT1 ANGPT2 ANGPTL1 ANGPTL2 ANGPTL4 ANGPTL7 ANKMY2 ANKRD54 ANPEP ANXA1 ANXA10 ANXA11 ANXA2 ANXA3 ANXA4 ANXA5 AOC1 AOC3 AP1G2 AP3B1 APBB1IP APCS APEX1 APOA1 APOA2 APOA4 APOBR APOC1 APOD APOF APOH APOL1 APOM APP APRT ARB2A AREG ARFIP1 ARG1 ARG2 ARHGAP25 ARHGAP45 ARHGEF10 ARHGEF5 ARL2BP ARSA ART5 ASAH1 ASAH2 ASGR1 ASGR2 ASPSCR1 ASRGL1 ASS1 ATP5IF1 ATP6V1G2 ATRAID ATRN ATXN10 ATXN3 AXIN1 AXL B3GNT7 B4GALT1 B4GAT1 BACC1 BACH1 BAG3 BAIAP2 BAMBI BANK1 BCAM BCAN BCAT1 BCHE BCL2 BCL2L15 BCR BDNF BID BIRC2 BLMH BLNK BLVRB BMP10 BMP6 BMPER BOC BOLA1 BPIFA2 BPIFB1 BPIFB2 BRSK2 BSG BST1 BST2 BTC BTD BTN1A1 BTN2A1 BTN3A2 C19orf12 C1QA C1QL2 C1QTNF1 C1QTNF5 C1QTNF9 C1R C1RL C1S C1orf116 C2CD2L C2orf69 C3 C4BPB C5 C6orf58 C7 C8B C9 CA1 CA12 CA13 CA14 CA2 CA3 CA4 CA5A CA6 CA9 CACNB3 CACYBP CALB1 CALCB CALCOCO1 CALCOCO2 CAMKK1 CANT1 CAPG CAPS CARHSP1 CASP1 CASP10 CASP7 CASP8 CAT CBLN4 CC2D1A CCDC134 CCDC50 CCDC80 CCER2 CCL13 CCL14 CCL16 CCL17 CCL18 CCL19 CCL2 CCL20 CCL21 CCL22 CCL23 CCL24 CCL25 CCL26 CCL27 CCL3 CCL5 CCL7 CCL8 CCN1 CCN2 CCN3 CCN4 CCN5 CCND2 CCS CD101 CD109 CD14 CD160 CD163 CD164 CD164L2 CD177 CD1C CD2 CD200 CD200R1 CD207 CD209 CD22 CD226 CD244 CD248 CD27 CD274 CD276 CD2AP CD300A CD300C CD300E CD300LF CD300LG CD302 CD33 CD34 CD36 CD38 CD4 CD40 CD46 CD48 CD5 CD55 CD58 CD59 CD5L CD6 CD63 CD69 CD7 CD70 CD72 CD74 CD79B CD80 CD83 CD86 CD8A CDA CDC27 CDCP1 CDH1 CDH15 CDH17 CDH2 CDH23 CDH3 CDH5 CDH6 CDHR1 CDHR2 CDHR5 CDKN1A CDNF CDON CDSN CEACAM1 CEACAM16 CEACAM19 CEACAM20 CEACAM21 CEACAM5 CEACAM6 CEACAM8 CEBPB CELA2A CELA3A CELSR2 CEMIP2 CENPF CEP112 CEP152 CEP170 CEP20 CEP43 CEP85 CES1 CES2 CES3 CETN3 CFB CFC1 CFD CFH CFHR2 CFHR4 CFHR5 CFI CGA CGREF1 CHAC2 CHAD CHCHD10 CHCHD6 CHGA CHGB CHI3L1 CHIT1 CHL1 CHLSN CHMP1A CHMP6 CHRDL2 CIAPIN1 CILP CIT CKAP4 CLC CLEC10A CLEC11A CLEC12A CLEC14A CLEC1A CLEC1B CLEC3B CLEC4A CLEC4C CLEC4D CLEC4G CLEC4M CLEC5A CLEC6A CLEC7A CLGN CLIC5 CLIP2 CLMP CLPS CLSTN2 CLSTN3 CLU CLUL1 CMC1 CNDP1 CNPY4 CNTN1 CNTN2 CNTN3 CNTN4 CNTN5 CNTNAP2 COCH COL15A1 COL18A1 COL1A1 COL24A1 COL28A1 COL2A1 COL3A1 COL4A1 COL5A1 COL6A3 COL9A1 COLEC12 COMMD1 COMP COMT COQ7 CPA1 CPA4 CPB1 CPB2 CPE CPM CPOX CPPED1 CPQ CPTP CPVL CPXM1 CPXM2 CR1 CR2 CRACR2A CRADD CREG1 CRELD1 CRELD2 CRH CRHBP CRIP2 CRIPTO CRISP2 CRISP3 CRNN CRTAC1 CRTAM CRYBB1 CRYBB2 CRYGD CRYM CRYZL1 CSF1 CSF1R CSF2 CSF2RB CSF3 CSF3R CSPG4 CST1 CST3 CST5 CST7 CTBS CTHRC1 CTRB1 CTRC CTRL CTSB CTSC CTSD CTSF CTSL CTSO CTSV CTSZ CWC15 CXADR CXCL1 CXCL10 CXCL11 CXCL12 CXCL13 CXCL14 CXCL16 CXCL5 CXCL6 CXCL8 CXCL9 CYB5R2 CYTL1 DAG1 DAPK2 DARS1 DBH DBI DBN1 DBNL DCBLD2 DCC DCN DCTD DCTPP1 DCXR DDAH1 DDC DDI2 DDR1 DDT DECR1 DFFA DHRS4L2 DKK1 DKK3 DKK4 DKKL1 DLK1 DLL1 DMP1 DNAJA4 DNAJB1 DNAJB14 DNAJB6 DNAJC21 DNAJC6 DNER DNM1 DNMBP DNPEP DNPH1 DOC2B DOK2 DPEP2 DPP10 DPP4 DPP6 DPT DPY30 DRAXIN DRC8 DSCAM DSG2 DSG3 DSG4 DTD1 DTYMK DUSP29 DXO EBAG9 ECE1 ECHDC3 ECHS1 ECI2 ECM1 EDAR EDDM3B EDIL3 EDN1 EFCAB14 EFEMP1 EFHD1 EFNA1 EFNA4 EGFL7 EGFLAM EGFR EGLN1 EHBP1 EHD3 EIF2AK2 EIF2AK3 EIF5 ELAC1 ELN ELOA ENDOU ENG ENO1 ENO3 ENPEP ENPP2 ENPP5 ENPP6 ENPP7 ENSA ENTPD5 ENTPD6 EPGN EPHA1 EPHA2 EPHA4 EPHB4 EPHB6 EPO EPPK1 EPS8L2 ERBB2 ERBB3 ERBB4 EREG ERI1 ERMAP ERN1 ERP44 ESAM ESM1 ESYT2 EVI5 EXTL1 F10 F11 F12 F13B F2 F2R F7 FABP1 FABP2 FABP3 FABP4 FABP5 FABP6 FABP9 FADD FAM13A FAM171B FAM20A FAM3B FAM3C FAM3D FAP FARSA FAS FASLG FBLN2 FBN2 FBP1 FCAMR FCAR FCER1A FCER2 FCGR2A FCGR2B FCN1 FCRL1 FCRL2 FCRL3 FCRL6 FCRLB FDX1 FES FETUB FGA FGF2 FGF21 FGF23 FGF5 FGFBP1 FGFBP2 FGFR2 FGFR4 FGL1 FGR FHIT FIS1 FKBP14 FKBP1B FKBP4 FKBP5 FLRT2 FLT1 FLT3 FLT4 FN1 FNDC1 FNTA FOLH1 FOLR1 FOLR2 FOXJ3 FOXO1 FRZB FSHB FST FSTL1 FSTL3 FTCD FUCA1 FUOM FUT1 FUT8 FXN FXYD5 GAL GALNT10 GALNT2 GALNT3 GALNT5 GALNT7 GART GAS6 GASK1A GBP1 GBP2 GBP4 GC GCHFR GCNT1 GDF15 GDNF GFAP GFRA1 GFRA2 GFRAL GGACT GGCT GGH GGT1 GGT5 GHR GHRL GIMAP7 GIP GIPC2 GIPC3 GIT1 GLB1 GLO1 GLRX GLRX5 GLT8D2 GM2A GMFG GMPR GMPR2 GNAS GNLY GNPDA1 GOLGA3 GOLM2 GP1BB GP2 GP5 GP6 GPA33 GPC1 GPC5 GPD1 GPHA2 GPIHBP1 GPNMB GPR158 GPR15LG GPR37 GPRC5C GRAP2 GRHPR GRIK2 GRK5 GRN GRP GRPEL1 GSN GSTA1 GSTA3 GSTP1 GSTT2B GUCA2A GYS1 GZMA GZMB GZMH HADH HAGH HAVCR1 HBEGF HBQ1 HBZ HCLS1 HDDC2 HDGF HDGFL2 HEBP1 HEG1 HEPACAM2 HGF HGFAC HIP1R HLA-DRA HLA-E HMBS HMCN2 HMOX1 HMOX2 HNMT HPCAL1 HPGDS HPSE HRC HRG HS1BP3 HS3ST3B1 HS6ST1 HSBP1 HSD11B1 HSD17B14 HSDL2 HSPA1A HSPA2 HSPB1 HSPG2 HYAL1 HYOU1 ICAM3 ICAM4 ICAM5 IDI2 IDO1 IDUA IFI30 IFIT3 IFNAR1 IFNGR1 IFNGR2 IFNL1 IFNLR1 IGDCC4 IGF2R IGFBP2 IGFBP3 IGFBP4 IGFBP6 IGFBP7 IGFBPL1 IGHMBP2 IGSF21 IGSF3 IGSF8 IGSF9 IL10 IL10RA IL10RB IL12B IL12RB1 IL15RA IL16 IL17C IL17D IL17RA IL17RB IL18 IL18BP IL18R1 IL19 IL1R1 IL1R2 IL1RAP IL1RN IL20RA IL22RA1 IL2RA IL31RA IL32 IL33R IL34 IL36A IL36G IL36R IL4R IL5RA IL6R IL6ST IL7R IMMT IMPA1 ING1 INHBB INHBC INPP1 INPP5D INSL3 INSL4 INSL5 INSR IPCEF1 IQGAP2 IRAK4 ISLR2 ISM1 IST1 ITGA11 ITGA2 ITGA5 ITGA6 ITGAL ITGAV ITGB2 ITGB5 ITGB6 ITGB7 ITGBL1 ITIH1 ITIH3 ITIH4 ITIH5 ITPA ITPR1 JAM3 JPT2 KAZALD1 KCTD5 KDR KEL KHK KIAA0319 KIF1C KIFBP KIR3DL2 KIRREL2 KIT KITLG KLB KLK1 KLK10 KLK11 KLK12 KLK13 KLK14 KLK15 KLK3 KLK4 KLK6 KLK7 KLK8 KLKB1 KLRD1 KLRF1 KLRK1 KRT18 KRT19 KRT5 KYAT1 KYNU LACRT LAG3 LAIR1 LAMA4 LAMB1 LAMP3 LAP3 LAT LATS1 LAYN LBP LCAT LCN15 LCP1 LDLR LDLRAP1 LECT2 LEFTY2 LEP LEPR LGALS1 LGALS3BP LGALS4 LGALS8 LGALS9 LGMN LHB LIF LIFR LILRA2 LILRA3 LILRB1 LILRB2 LILRB4 LILRB5 LONP1 LPA LPCAT2 LPL LPO LRCH4 LRG1 LRIG1 LRIG3 LRP1 LRPAP1 LRRC37A2 LRRC38 LRRFIP1 LRRN1 LRTM2 LSP1 LTA LTA4H LTBP2 LTBP3 LUZP2 LXN LY6D LY75 LY9 LY96 LYAR LYPD3 LYPD8 LYSMD3 LYVE1 LYZL2 LZTFL1 M6PR MAD1L1 MAMDC2 MAN1A2 MAN2B2 MANF MANSC1 MANSC4 MAP2 MAP4K5 MAPK13 MAPK9 MAPKAPK2 MARCO MATN2 MATN3 MAVS MAX MBL2 MCAM MCEE MCEMP1 MCFD2 MDGA1 MDH1 MDK MECR MEGF10 MEGF11 MEGF9 MELTF MEP1A MEP1B MEPE MERTK MET METAP1D METAP2 MFAP4 MFAP5 MFGE8 MGMT MIA MICALL2 MIF MILR1 MINDY1 MINK1 MITD1 MLN MMP1 MMP10 MMP12 MMP3 MMP7 MMP8 MMP9 MMUT MNDA MOCS2 MPHOSPH8 MPI MPO MRI1 MSLN MSR1 MSRA MST1 MSTN MTHFD2 MTHFSD MTIF3 MTSS1 MTSS2 MTUS1 MUC13 MUC16 MUC2 MVK MXRA8 MYBPC2 MYDGF MYO9B MYOC MYOM2 MYOM3 NAA80 NAAA NADK NAGA NAGK NAGPA NAPRT NBL1 NBN NCAM1 NCAM2 NCAN NCF2 NCR1 NCR3LG1 NCS1 NECTIN2 NECTIN4 NELL1 NEO1 NEXN NFATC1 NFKB1 NFKBIE NFU1 NGRN NHERF1 NHERF2 NHLRC3 NID1 NID2 NINJ1 NIT1 NIT2 NME3 NMI NMNAT1 NOS1 NOS3 NOTCH1 NOTCH2 NOTCH3 NPC2 NPL NPPB NPPC NPTX1 NPTX2 NPTXR NPY NRP1 NRTN NSFL1C NT5C NT5C3A NT5E NTF3 NTRK2 NTRK3 NUB1 NUCB2 NUDT15 NUDT16 NUDT2 NUDT5 NUMB NXPH3 OBP2B OCLN ODAM OGFR OGN OLFM4 OMG OMP OPLAH OPTC OSCAR OSMR OSTN OTOA OTUD7B OXCT1 OXT P4HB PACS2 PADI2 PADI4 PAEP PAFAH2 PAG1 PALM PALM2AKAP2 PAM PAMR1 PAPPA PARD3 PARK7 PARP1 PBK PBLD PCBD1 PCBP2 PCDH1 PCDH12 PCDH17 PCDH7 PCDH9 PCDHB15 PCOLCE PCSK7 PCSK9 PCYT2 PDCD1LG2 PDCD5 PDCD6 PDE5A PDGFC PDGFRA PDGFRB PDIA4 PDIA5 PDZD2 PEAR1 PEBP1 PECAM1 PECR PENK PEPD PER3 PF4 PFKFB2 PGD PGLYRP1 PGLYRP2 PGLYRP4 PHACTR2 PHLDB1 PI16 PI3 PIBF1 PIGR PIK3AP1 PIK3IP1 PILRA PILRB PINLYP PKD2 PKLR PKN3 PLA2G10 PLA2G15 PLA2G1B PLA2G2A PLA2G4A PLA2G7 PLAT PLAU PLAUR PLB1 PLCB2 PLEKHO1 PLG PLIN1 PLIN3 PLSCR3 PLTP PLXDC1 PLXDC2 PLXNA4 PLXNB2 PMM2 PMS1 PMVK PNLIPRP2 PODXL PON1 PON2 PON3 POSTN PPBP PPCDC PPIE PPL PPM1F PPME1 PPP1R14A PPP1R14D PPP2R5A PRAP1 PRCP PRDX1 PRDX5 PRDX6 PRELP PRG2 PRKAR2A PRKG1 PRND PROC PROCR PROK1 PROS1 PRR4 PRRT3 PRSS2 PRSS22 PRSS27 PRSS53 PRSS8 PRTFDC1 PRTG PRTN3 PSAP PSAPL1 PSCA PSG1 PSMD9 PSME1 PSME2 PSMG3 PSMG4 PSRC1 PSTPIP2 PTGES2 PTGR1 PTH1R PTN PTPRB PTPRC PTPRF PTPRH PTPRM PTPRN2 PTPRR PTPRS PTRHD1 PTX3 PVALB PVR PXDNL PXN PYDC1 PYY PZP QPCT QSOX1 RAB11FIP3 RAB2B RABEPK RABGAP1L RAD23B RANBP1 RARRES1 RARRES2 RASSF2 RBKS RBM17 RBP1 RBP2 RBP5 RBP7 RBPMS2 RECK REEP4 REG1A REG1B REG3A REG4 RELT REN RET RETN RGMA RGMB RHOC RIDA RIGI RILP RILPL2 RLN2 RNASE1 RNASE10 RNASE3 RNASE4 RNASE6 RNASEH2A RNASET2 RNF149 RNF43 ROBO1 ROBO2 ROBO4 ROR1 RPA2 RPE RPL14 RRM2 RRM2B RSPO1 RSPO3 RTBDN RTN4IP1 RTN4R RWDD1 S100A11 S100A12 S100A13 S100A14 S100A16 S100A4 SAA4 SAMD9L SAT2 SAXO6 SCAMP3 SCARA5 SCARB2 SCARF1 SCARF2 SCG3 SCGB1A1 SCGB3A1 SCGB3A2 SCGN SCLY SCN4B SCP2 SCPEP1 SCRN1 SCT SDC1 SDC4 SDCCAG8 SDHB SDK2 SEC31A SEL1L SELE SELENOP SELL SELP SEMA3F SEMA4D SEMA6C SEMA7A SEPTIN8 SEPTIN9 SERPINA1 SERPINA11 SERPINA12 SERPINA3 SERPINA4 SERPINA5 SERPINA9 SERPINB1 SERPINB5 SERPINB6 SERPINB8 SERPINB9 SERPINC1 SERPIND1 SERPINE1 SERPINE2 SERPINF1 SERPINF2 SERPING1 SERPINH1 SERPINI1 SERPINI2 SESTD1 SETMAR SEZ6 SEZ6L SEZ6L2 SF3B4 SFRP1 SFRP4 SFTPA1 SFTPA2 SFTPD SGSH SH2B3 SH3BP1 SH3GLB2 SHBG SHH SHISA5 SHMT1 SHPK SIGLEC10 SIGLEC5 SIGLEC6 SIGLEC7 SIGLEC8 SIGLEC9 SIL1 SIRPB1 SIRT2 SKAP1 SLA2 SLAMF1 SLAMF6 SLAMF7 SLAMF8 SLC39A14 SLC39A5 SLC4A1 SLIT2 SLITRK1 SLITRK6 SLMAP SMAD1 SMOC1 SMOC2 SMPD1 SMPDL3A SNAP25 SNCA SNCG SNED1 SNX15 SNX18 SNX2 SNX9 SOD1 SOD2 SOD3 SORBS1 SORCS2 SORT1 SOST SPAG1 SPARC SPARCL1 SPESP1 SPINK1 SPINK2 SPINK4 SPINK5 SPINK6 SPINK8 SPINT1 SPINT2 SPINT3 SPOCK1 SPON1 SPON2 SPP1 SPRED2 SPRR3 SPRY2 SPTLC1 SRP14 SSC4D ST13 ST3GAL1 ST6GAL1 ST8SIA1 STAB2 STAMBP STAT2 STX16 STX7 STX8 STXBP1 SUGP1 SULT2A1 SUMF1 SUMF2 SUOX SUSD1 SUSD2 SUSD4 SV2A SWAP70 TACSTD2 TAFA5 TALDO1 TANK TARBP2 TBC1D17 TBC1D23 TBCA TBCB TBCC TCL1A TCN1 TCN2 TCOF1 TCTN3 TDP1 TDRKH TEF TEK TEX101 TF TFF1 TFF2 TFF3 TFPI TFPI2 TFRC TG TGFA TGFB1 TGFB2 TGFBI TGFBR2 TGFBR3 TGM2 TGOLN2 THBD THBS2 THBS4 THPO THSD1 THTPA THY1 TIE1 TIGAR TIGIT TIMD4 TIMM10 TIMP2 TIMP4 TINAGL1 TIPE2 TJAP1 TK1 TLR1 TLR3 TLR4 TMED8 TMEM106A TMEM132A TMEM25 TMPRSS11D TMPRSS15 TMPRSS5 TNC TNF TNFAIP2 TNFAIP8 TNFRSF10A TNFRSF10B TNFRSF11A TNFRSF12A TNFRSF13B TNFRSF14 TNFRSF17 TNFRSF19 TNFRSF1A TNFRSF1B TNFRSF21 TNFRSF4 TNFRSF6B TNFRSF8 TNFRSF9 TNFSF10 TNFSF11 TNFSF12 TNFSF13 TNFSF13B TNFSF14 TNFSF8 TNIP1 TNN TNR TNXB TOP2B TOR1AIP1 TP53 TP53I3 TPK1 TPMT TPP1 TPPP3 TPR TPSAB1 TRDMT1 TREH TREM2 TREML2 TRIM21 TRIM25 TRIM40 TRIM5 TRIM58 TSC22D1 TSPAN15 TSPAN8 TSPYL1 TST TTF2 TTR TWF2 TXN TXNDC15 TXNDC5 TXNDC9 TXNRD1 TYMP TYRO3 TYRP1 UBAC1 UBE2L6 UBXN1 ULBP2 UMOD UPB1 UROD UROS USP28 USP8 UXS1 VAMP5 VAMP8 VASH1 VASN VAT1 VAV3 VCAM1 VCAN VCPKMT VEGFA VEGFB VEGFC VGF VIT VMO1 VPS4B VSIG10 VSIG10L VSIG2 VSIR VSNL1 VSTM1 VSTM2L VTI1A VWA1 VWC2 VWC2L WARS1 WASF1 WASF3 WASHC3 WFDC1 WFDC12 WFDC2 WFIKKN1 WFIKKN2 WIF1 WNT9A WWP2 XCL1 XRCC4 YES1 YJU2 YOD1 ZBP1 ZBTB16 ZBTB17 ZFYVE19 ZP3 ZPR1
Column: Table1.xlsx-Table_S2-Unnamed_5

Paper: PMC11911470 (part 1 of 3)
